Source: Rummagene, which extracts columns of genes from supplementary tables. Genes are given as human symbols even where the study used another organism, and not in the table's order.

Genes (14): AP1S2, CACNA2D1, KCTD20, KIF1B, LMO3, LPP, MRTFB, PHF21A, PTCD3, SENP2, SKAP2, SMAD4, TFAP2A, TTPAL
Column: ijmsv16p1057.nxml--Gene_Symbol; ijmsv16p1057.nxml--Accession
Caption: interactions in TargetScan and miRDB miRNA prediction databases. The results were listed in Table **5**  Potential miRNA regulations of putative targets in OA FLSSKAP2AP1S2PHF21ALPPTFAP2A

Genes (5): AP1S2, LPP, PHF21A, SKAP2, TFAP2A
Column: ijmsv16p1057.nxml--Putative_mRNA
Caption: interactions in TargetScan and miRDB miRNA prediction databases. The results were listed in Table **5**  Potential miRNA regulations of putative targets in OA FLSSKAP2AP1S2PHF21ALPPTFAP2A

Paper: PMC6743272
